Paper: PMC9154752
Gene lists read by software from the paper's tables and supplementary files (Rummagene). Names were converted to human gene symbols, whatever the organism studied; row order is not kept.

Column: KONI_A_2080329_SM1578.docx-4-Gene
Caption: Supplemental Material  Click here for additional data file
Genes (15): B3GNT2, FASN, KCNA4, LRFN1, LRP1B, LRRC52, LRRC8A, OR10K1, OR14J1, OR7A5, SEMA5B, SLC38A4, SLC3A1, SLC6A18, TIMM21

Column: KONI_A_2080329_SM1578.docx-5-LRRC52
Caption: Supplemental Material  Click here for additional data file
Genes (7): ABCC9, ACVR1B, ADCY8, AFG3L2, OPN4, RYR2, SPINT2

Column: KONI_A_2080329_SM1578.docx-12-Gene_Name
Caption: Supplemental Material  Click here for additional data file
Genes (12): AGAP3, BCAS1, CDK20, EIF4G2, FBXW2, HGS, IL15, MROH1, REXO1, RHOT2, TMEM185A, TRADD
